Paper: PMC7906164 (part 2 of 3)
Gene lists read by software from the paper's tables and supplementary files (Rummagene). Names were converted to human gene symbols, whatever the organism studied; row order is not kept.

Column: aging-13-202417-s002.xls-Supplementary_Table_1-Supplementary_Table_1_Detailed_lists_of_the_intersection_DEGs_of_GSE17025_GSE63678_GSE115810_and_TCGA-UCEC
Caption: the four aforementioned datasets. As demonstrated in Figure 3A, 45 common DEGs were detected (**Supplementary Table 1**)
Genes (1319): AASS ABCA1 ABCC3 ABCC4 ABCC5 ABCC8 ABHD17C ABI3BP ABRACL ACACA ACD ACE ACP1 ACTR2 ADA2 ADAM10 ADAM32 ADAM33 ADAMDEC1 ADAMTS15 ADGRB2 ADGRD1 ADGRF1 ADGRG2 ADGRL3 ADH1B ADHFE1 ADIG ADIRF AFF2 AGER AGO2 AICDA AIFM1 AKIRIN1 AKT1 ALDOA ALG13 ALOX15 ALYREF AMDHD1 AMMECR1 AMN1 AMOTL2 AMT ANAPC4 ANGPT2 ANGPTL1 ANKLE1 ANKRA2 ANKRD2 ANKRD22 ANKRD23 ANKRD29 ANKRD40CL ANKRD46 ANLN ANO4 ANOS1 ANP32E ANTXR2 AP1M2 APAF1 APH1B APOC1 APOE APOL1 AQP9 ARGLU1 ARHGAP20 ARHGEF10 ARHGEF28 ARID4A ARL8A ARMCX4 ARPC1B ARPC3 ARPC5 ARRDC4 ARSG ARSJ ASAP1 ASAP3 ASPA ASTN1 ATAD2 ATG16L2 ATG4C ATL2 ATL3 ATOH8 ATP10D ATP1A2 ATP1B2 ATP6V0A4 ATP6V0D1 ATP8A2 AUNIP AURKB AZGP1 B3GNT3 BAIAP2L1 BBS4 BCAP31 BEND6 BEX1 BEX2 BEX4 BGN BHLHE22 BLCAP BMAL2 BMPER BNIP3 BOK BORCS7 BPNT1 BRCA2 BSG BST1 BTBD18 BTBD8 BTC BTG2 BUD23 C10orf143 C11orf87 C12orf57 C14orf39 C15orf62 C16orf89 C19orf33 C1QB C1QTNF7 C1orf116 C2orf92 C3orf18 C3orf52 C5 C8orf34 C8orf82 C8orf88 CA2 CACHD1 CACNA2D1 CALY CAPN13 CAPN8 CASP12 CAST CATSPERD CCBE1 CCDC110 CCDC142 CCDC148 CCDC158 CCDC160 CCDC184 CCDC186 CCDC190 CCDC3 CCDC6 CCDC8 CCDC85A CCDC88C CCDC89 CCL18 CCL20 CCN2 CCNE1 CCNF CCNJ CCNJL CCT5 CD160 CD163 CD1A CD200 CD44 CD55 CD79B CD82 CD86 CD93 CDC25B CDC27 CDC45 CDC6 CDCA2 CDCA5 CDH2 CDK10 CDK7 CDT1 CDYL CEACAM21 CEBPG CECR2 CELF6 CENPK CENPM CENPT CENPV CENPW CEP44 CES4A CFAP410 CFAP54 CFAP70 CFH CHD4 CHEK2 CHGB CHRD CHRNA1 CHST6 CLEC4M CLK4 CLMP CLTRN CMBL CNBD2 CNRIP1 CNTN1 CNTN3 COBL COBLL1 COCH COL27A1 COL28A1 COL2A1 COL4A1 COL5A3 COL6A6 COL9A1 CORO1C CORO2A COXFA4L3 CPAMD8 CPEB1 CPED1 CPLX1 CR1L CRACR2B CRELD2 CRISPLD1 CRYBG2 CSF2RB CSMD3 CSPG5 CSTA CTC1 CTHRC1 CTNNA2 CTSV CUX2 CXCL10 CXCL11 CXCL13 CXCL17 CXCL6 CXCL8 CXCL9 CXXC4 CYBB CYBRD1 CYP24A1 CYP2C8 CYP4F12 CYS1 D2HGDH DAB1 DACH1 DACT2 DBNDD1 DDX19B DDX3X DEFB124 DEPDC1 DEPDC1B DERL1 DFFB DHFR DHX58 DIAPH3 DIPK1C DLAT DLX5 DLX6 DMBX1 DNAAF10 DNAJB6 DNAJC12 DNAJC3 DNM2 DOP1B DORIP1 DPH7 DPP10 DPT DPY19L2 DSP DTWD1 DUSP10 DYNC1I1 DYSF E2F1 E2F3 E2F7 EAF1 ECHDC1 ECHDC2 ECHDC3 ECM2 EDN3 EDNRB EEF2KMT EFHD2 EFNB1 EFNB3 EGLN1 EGR2 EGR3 EIF1B EIF2AK1 EIF4A2 EIF4G1 EIF4G3 ELAPOR1 ELF5 ELOF1 EMB EMCN EMILIN3 EN2 ENC1 ENGASE ENO2 ENTREP1 EPDR1 EPHA4 EPHB6 EPHX2 EPOR EPPK1 ERBB4 ERCC6L ERFE ERO1A ERO1B ERRFI1 ESCO2 ESRRG ETAA1 EVA1C EVC2 EXD2 EXO1 EXOC6 EXOSC8 EZH2 F10 F11R F12 F2RL2 F3 F5 FABP5 FAM110A FAM111B FAM13C FAM162A FAM162B FAM169A FAM178B FAM222B FAM228B FAM24B FAM3B FAM50B FANCB FANCI FAXDC2 FBXL15 FBXL16 FBXL22 FBXL3 FBXO15 FCGR3B FCN3 FCRL3 FDXACB1 FES FGFBP3 FGFR3 FKBP5 FLT1 FMO5 FMOD FN1 FNDC5 FOXA1 FOXA2 FOXC1 FOXG1 FOXL1 FOXRED2 FREM1 FREM3 FSTL3 FUT3 FUT9 FXYD1 FXYD4 FYB1 FYB2 G3BP2 GABRB3 GADD45B GALNT14 GARNL3 GAS1 GAS2 GAS2L3 GAS6 GASK1B GATA5 GATA6 GCH1 GCLC GCM1 GDAP1 GDPD3 GFRA3 GGCT GGTA1 GIMAP2 GIPC2 GJA4 GJA5 GJB2 GLI1 GLIS1 GLRX GLT1D1 GLT8D2 GLYATL2 GNAO1 GNG11 GNG7 GNGT1 GNPDA2 GOLGA8N GPALPP1 GPC6 GPER1 GPM6A GPR137B GPR158 GPR160 GPR22 GPR26 GPR83 GPR84 GPSM2 GREM2 GRHL3 GRIK3 GSAP GSTM1 GSTM2 GSTM5 GSTT2 GTSE1 GZMB H2AC17 H2BC11 H3-4 H3C11 H3C8 H4C8 HACE1 HAL HAPLN1 HCAR3 HCLS1 HEATR3 HECA HECTD2 HECW2 HEMK1 HERPUD1 HFM1 HHIPL1 HIC1 HILPDA HIPK1 HIPK2 HJV HK2 HK3 HLA-B HLF HLX HMCN1 HMGA1 HMOX1 HNRNPAB HOXB13 HOXD10 HPGD HPN HSD17B11 HSF4 HSP90AB1 HSP90B1 HSPA6 HSPB1 HSPB2 HSPH1 IARS2 IBSP ID2 ID4 IDH2 IGDCC3 IGDCC4 IGF2R IGSF22 IHH IL10 IL12B IL13RA1 IL17RB IL18 IL1R1 IL21R IL4R IL6 ILRUN INTU IQCN IRS1 ITGA10 ITM2A JADE2 JUN JUNB KANK2 KANK4 KANSL1L KAT2A KAT2B KCNC4 KCNE3 KCNH8 KCNIP4 KCNJ15 KCNJ2 KCNK2 KCNMB2 KCNN2 KCNS3 KCNT2 KCTD15 KDSR KHDC1 KIAA1210 KIAA1755 KIF17 KIF19 KIF1A KIF21B KIF26A KIF7 KIFC1 KISS1R KIZ KLF16 KLF2 KLF4 KLHDC1 KLHDC2 KLHDC7A KLHL13 KLHL23 KLHL32 KLK11 KNL1 KPNA5 KRABD1 KRT24 KRT25 KRT6A KRT6B KRTAP11-1 KRTDAP KYNU L3MBTL4 LACTB LAMA2 LAMB4 LAMP3 LAMP5 LAPTM5 LARP4 LCA5 LDHD LEMD2 LENG8 LETM2 LETMD1 LFNG LGALS4 LGSN LHX2 LILRB2 LIN7B LIPG LIPH LIX1 LMNTD1 LMOD1 LOC100129098 LOC728392 LOX LOXL4 LPAR6 LPCAT1 LPCAT2 LPIN3 LPP LRCH2 LRFN4 LRFN5 LRP2 LRRC14 LRRC20 LRRC75B LRRCC1 LRRK2 LRRN1 LRRN4CL LSM4 LTAP1 LUM LXN LY9 LYN LYPD1 LYPLAL1 LYRM9 MAD1L1 MAGED2 MAGI2 MAL MALL MAMDC2 MAN1A1 MAN2B1 MANEAL MAP1B MAP3K1 MAP7D2 MAPK13 MARCKSL1 MAT1A MAT2A MATCAP1 MBIP MBLAC2 MCHR2 MCM10 MCM4 ME2 MED30 MEIS3 METTL3 MGARP MIB2 MICA MICU3 MIGA1 MINDY3 MIS18BP1 MISO1 MMAB MMP1 MMP9 MND1 MOB1A MON2 MRGPRF MROH1 MROH7 MROH8 MS4A4A MSANTD2 MSN MSS51 MSTN MSX2 MT-CO2 MTFR2 MTHFD2 MTMR10 MTMR11 MUC5AC MUTYH MYB MYBL2 MYC MYH3 MYO1B MYO3B MYOZ2 MYRIP MYT1 MZB1 N4BP2L2 NABP1 NACAD NALF1 NAV1 NAV2 NCAPG2 NCAPH NCF2 NDRG1 NDST2 NEIL3 NEK10 NETO2 NEURL1B NEURL3 NFATC4 NGFR NICOL1 NIM1K NLGN1 NME3 NPDC1 NPHP3 NPL NQO1 NR3C2 NR4A1 NR4A2 NRDE2 NRG2 NRK NSUN6 NSUN7 NT5M NTN4 NTRK3 NUDT1 NUDT12 NUDT2 NUDT6 NUDT7 NUF2 NUMA1 NUP62 OAS1 OAS2 OAZ3 OGT OIP5 OLFM1 OMD OR51E1 ORC6 OSR1 OTUD1 OXR1 P2RX3 P2RX7 P2RY1 P3H3 P4HB PABPC1L PABPC4L PABPC5 PAICS PAIP2B PAK3 PAM PAN2 PAPLN PAPSS2 PAX2 PAX6 PCBP3 PCDH10 PCDH17 PCDH18 PCDH7 PCDHB15 PCDHB5 PCDHB7 PCGF5 PCP2 PDAP1 PDCD4 PDE2A PDE6B PDGFRA PDIA4 PDIA6 PDK1 PDK3 PDK4 PELI2 PELO PF4 PF4V1 PFDN5 PFKP PFN1 PGAP1 PGGHG PGR PHLDA1 PHTF1 PHYHD1 PHYHIP PIF1 PIK3R3 PIMREG PINLYP PIP4P2 PIP5K1A PITX1 PJVK PKDCC PKIB PLA2G4C PLA2G6 PLA2G7 PLAG1 PLAGL1 PLAU PLCD1 PLCL1 PLEKHB2 PLEKHH2 PLEKHS1 PLK4 PLN PLP2 PLPP7 PLSCR4 PLTP PMM1 PNOC PNP PNPLA7 POC1A POLI POLQ POLR3H PON3 POU2AF3 PPFIA2 PPIB PPM1G PPM1M PPP1R14A PPP1R14C PPP1R3E PRAME PRCC PRDM6 PRELP PRICKLE1 PRICKLE2 PRKAG1 PRKAR2B PRND PRNP PROK2 PRP4K PRPF31 PRR5L PRRT2 PRRX1 PRSS12 PRSS3 PRTG PSAT1 PSENEN PSMA7 PSMB9 PSMC3 PSMD1 PTBP3 PTGES3L PTGFR PTGR2 PTPN12 PTPRC PYGB QSOX1 R3HDM4 RAB33B RAB35 RAB3B RAB3D RAB9B RAC2 RAD51 RAD54L RADIL RADX RAMP2 RANBP9 RAPGEF3 RAPGEF4 RAPH1 RARRES2 RASGRF2 RASGRP3 RASSF6 RBFOX3 RBM11 RBM15 RBM20 RBM24 RBM34 RBM4 RBP7 RBPMS RCBTB2 RCC2 RDH10 RDH5 RELT REM1 REM2 RERG RFNG RFWD3 RGN RGS16 RGS20 RGS7 RGS7BP RHBDL2 RHOH RIBC2 RIPOR3 RIPPLY3 RLN2 RMI2 RNASE1 RNASE4 RNASE6 RNASEH1 RNF150 RNF180 RNFT2 RNPC3 ROBO3 RORC RPL10L RPL11 RPL34 RPL35 RPL39L RPS6KA5 RPS6KA6 RRAGD RSL24D1 RSPO1 RTL5 RUNDC3B RUSC2 RUVBL1 S100P SACK1A SAE1 SALL1 SAMD11 SAMHD1 SAPCD2 SATB1 SBK1 SCARA3 SCARA5 SCD SCGB3A1 SCML1 SCN5A SCRN1 SCRN2 SDC1 SDR39U1 SEC62 SEL1L3 SELENOI SELENOM SELENOP SELL SEMA3E SEMA5B SEMA6A SENP7 SERPINB5 SERTM1 SF1 SFRP1 SFRP2 SFRP5 SFTPD SFXN2 SGCE SGPP2 SH2B1 SH3BGRL3 SH3GLB1 SHC2 SHCBP1 SHISA6 SHISA9 SHMT2 SHPRH SIDT2 SIK1 SIX1 SIX4 SKA3 SLAMF7 SLAMF8 SLC12A2 SLC16A1 SLC16A10 SLC16A4 SLC1A5 SLC25A16 SLC25A27 SLC25A35 SLC26A4 SLC26A9 SLC27A2 SLC27A4 SLC27A6 SLC2A1 SLC2A6 SLC36A1 SLC38A1 SLC38A11 SLC41A2 SLC45A1 SLC47A1 SLC4A11 SLC4A4 SLC52A2 SLC5A12 SLC5A9 SLC6A2 SLC6A3 SLC6A8 SLC7A11 SLC7A6 SLC9D1 SLCO2B1 SLCO5A1 SLITRK4 SLITRK5 SLITRK6 SMAD9 SMAP2 SMARCA4 SMOC2 SMPDL3A SMS SMTNL2 SMYD5 SNTB1 SNX10 SNX21 SOD3 SOX17 SOX4 SP4 SP8 SPAG1 SPANXB1 SPART SPATA20 SPDYA SPDYE2 SPESP1 SPICE1 SPINK1 SPINK5 SPIRE1 SPMIP4 SPMIP8 SPON1 SPSB3 SPTLC3 SPX SRARP SRGAP1 SRRM4 SRSF6 SSBP2 SSPN ST3GAL1 ST6GAL2 ST8SIA4 ST8SIA5 STAT1 STC1 STC2 STIL STIP1 STK32B STMN3 STON1 STON2 SULF1 SUN3 SURF4 SUZ12 SYAP1 SYNCRIP SYNDIG1 SYNGR3 SYNPO2 SYT14 SYTL3 TAF6L TAS2R41 TBC1D10C TBC1D32 TBC1D8B TBX15 TC2N TCEA3 TCEAL1 TCEAL7 TCF21 TCIRG1 TCN1 TDO2 TDRD6 TEDC2 TENT5B TET2 TEX14 TFAP2A TFCP2L1 TGM3 THBS1 THSD7A TICRR TIGD6 TIMELESS TIPARP TIPE1 TKT TLCD1 TLCD2 TMEM100 TMEM101 TMEM116 TMEM131L TMEM132B TMEM132C TMEM200A TMEM200B TMEM220 TMEM221 TMEM225B TMEM243 TMEM245 TMEM47 TMEM64 TMEM91 TMEM98 TMOD2 TMPO TMPRSS2 TNFAIP6 TNFRSF21 TNNI3K TOX2 TP53BP2 TPM4 TPST2 TRAF3IP2 TRAM1L1 TRAPPC2L TRH TRIM45 TRMT13 TRNP1 TRPC1 TRPV4 TSHZ1 TSLP TSPAN17 TSPAN31 TSPAN4 TSPOAP1 TTC14 TTC6 TTYH2 TUBB TUBB3 TUBE1 TUNAR TUSC1 TUSC3 TWIST1 TWIST2 TYMP U2AF1L4 UBAP1L UBASH3B UBE2QL1 UBE2T UBE2U UBE3C UBQLNL UCP1 UGGT1 UGT2B28 UHRF1 ULBP2 UNC13C UPP1 UQCC1 UQCRC1 USHBP1 USP51 UXT VDR VEGFA VEGFC VILL VIPR2 VNN1 VPS36 VSIG2 VWC2 VWDE VXN WDR17 WDR19 WDR37 WFDC3 WIF1 WNK4 XPNPEP1 XYLT1 YBX1 YKT6 YPEL3 YPEL4 YWHAZ ZBED8 ZBTB7C ZC2HC1A ZC3H12B ZC3H12C ZC3H12D ZCWPW1 ZDHHC12 ZDHHC15 ZDHHC17 ZDHHC2 ZEB2 ZFP36 ZFP36L2 ZFP92 ZIC2 ZMYND11 ZNF214 ZNF25 ZNF253 ZNF273 ZNF300 ZNF302 ZNF311 ZNF324 ZNF334 ZNF34 ZNF341 ZNF367 ZNF404 ZNF439 ZNF441 ZNF442 ZNF485 ZNF502 ZNF540 ZNF546 ZNF559 ZNF564 ZNF571 ZNF578 ZNF626 ZNF662 ZNF677 ZNF703 ZNF711 ZNF784 ZNF83 ZNF835 ZNF837 ZNF883 ZSCAN26 ZSCAN30 ZWILCH ZXDA

Column: aging-13-202417-s002.xls-Supplementary_Table_1-Unnamed_1
Caption: the four aforementioned datasets. As demonstrated in Figure 3A, 45 common DEGs were detected (**Supplementary Table 1**)
Genes (160): ACOT13 ANKEF1 AP1S1 AP1S2 APBB1 APEH ARL4C ATG14 ATP8B4 BIK BORA C1QBP C2orf68 CARMIL1 CBLC CCNA2 CCNB2 CCND1 CD2AP CDIP1 CDK5 CENPU CEP43 CHEK1 CIB1 CKAP2 CLCF1 CMC2 CSDC2 CSTB CYBA DBI DCTPP1 DENND2A DENND2B DENND2D DNAJC15 DPP3 EIPR1 ENDOG EPB41L4B F2RL1 FEN1 FLCN FOXN3 FZD5 GALE GALNT3 GDE1 GGH GMNN HDAC5 HMBS HTATIP2 IDE IDH1 IFI44L ITPKB JCAD KDELR3 KDR KLF11 KLHL21 KRT18 LAMA4 LGMN LGR4 LIAS LRBA LRRC37A3 LYPLA1 MALT1 MAMLD1 MAP7 MCOLN3 MECP2 MLF1 MPZL2 MRPL13 MRPL15 MT1E MT1F MT1H MT1HL1 MT1X MTHFD1 NCALD NDC1 NEDD4 NEDD9 NFE2L3 NINL NR2F2 ORMDL2 OSBPL3 PAQR4 PCK2 PCNA PDE8B PDIA3 PDXK PGD PGM5 PKP3 PLPP2 PLS1 POGZ PPA1 PPIC PRELID3B PRR15L PTPN3 PTPRR PYCARD RACGAP1 RAD54B RMDN1 RNF38 RPS6KA1 RPS6KA2 RUNX1T1 SETMAR SGF29 SLC25A10 SLC25A15 SLC29A2 SLC31A2 SLC37A1 SLC39A4 SLC67A1 SMAGP SNED1 SNRK SOWAHC SREK1IP1 STARD13 TALDO1 TJP3 TLR3 TMED3 TMOD1 TNFRSF12A TPD52 TPD52L1 TPI1 TROAP TRPC4 TRPM4 TSPO TUBG1 UBXN7 UCHL3 UNKL USP18 WWC1 ZNF248 ZNF394 ZNF426 ZNF430 ZNF665

Column: aging-13-202417-s002.xls-Supplementary_Table_1-Unnamed_2
Caption: the four aforementioned datasets. As demonstrated in Figure 3A, 45 common DEGs were detected (**Supplementary Table 1**)
Genes (198): ABL1 ADAMTS9 ADISSP AGR2 ALPG ALPP AOC1 APOD ATF3 ATXN1 ATXN2 AUTS2 AXL BARD1 BASP1 BCAT1 C1R C1S C4BPA CCL5 CD24 CD248 CDH1 CDH11 CFB CHI3L1 CILP CLDN3 CLDN4 CLIP2 CLU COL21A1 COL3A1 COL5A2 COL6A2 COL6A3 COL7A1 CP CRISPLD2 CYP26A1 DDR2 DEPTOR DHX9 DLG5 DMBT1 DNM1 DPY19L1 DPYSL2 EDNRA EFHD1 EGFL6 EHD2 EHF EIF2S3 ELP5 EMP3 F13A1 FAM114A1 FBLN1 FCGBP FGF9 FHOD3 FOLR1 FSTL1 GARRE1 GJA1 GNLY GPX7 GSDME GUSB GYPC HDAC4 HEG1 HEPH HERC2 HOPX HOXA5 HSD11B2 HSPA2 ID1 IFFO1 IGF1 IGFBP4 ISLR KMO LAD1 LAMB3 LAMC3 LEFTY1 LGALS1 LGR5 LHFPL6 LPIN1 MAGED1 MAOB MAP3K12 MARF1 MFAP2 MGP MGRN1 MICAL1 MLLT11 MMP11 MOXD1 MSLN MXRA7 MYL9 MYLIP MYLK NCOA1 NES NID1 NPR2 NR2F1 NR2F6 NREP NXN OLFML2B PARVA PAX8 PBX1 PCOLCE PDCD6 PDLIM2 PDZK1IP1 PENK PERP PFKM PGBD5 PGRMC1 PIGR PIP5K1B PLAT PLOD2 PLPP1 PROM1 PRSS23 PRSS8 PXDN RAB25 RABAC1 RAI14 RASL11B RASSF2 RBP1 RFTN1 RGS2 RGS4 RHOBTB1 S100PBP SACS SCAF11 SCG5 SCGB2A1 SEMA5A SERPINA3 SERPINH1 SLC18A2 SLC39A14 SLC39A6 SLC44A4 SLC5A3 SLPI SMARCB1 SNAI2 SNCAIP SOBP SOCS2 SOX9 SPARC SPINT1 SPOCK1 SPTAN1 SRRM2 STXBP1 TAGLN TCFL5 THBS2 TIE1 TMEM120B TMEM45A TNC TRAM2 TRANK1 TUBB2A TUBB6 UBE2H VASH1 VTCN1 VWF WASHC4 WFS1 WNT5A ZBTB38 ZCCHC24 ZFTA ZNF516 ZNF532

Column: aging-13-202417-s002.xls-Supplementary_Table_1-Unnamed_3
Caption: the four aforementioned datasets. As demonstrated in Figure 3A, 45 common DEGs were detected (**Supplementary Table 1**)
Genes (2119): A1CF AADACL2 ABCB10 ABCB11 ABCB5 ABHD16B ABHD5 ABRA ABRAXAS2 ACAD11 ACAD9 ACADL ACADS ACAT2 ACCSL ACKR1 ACO1 ACOT1 ACOT12 ACOT8 ACP4 ACSM1 ACSM2A ACSM5 ACTN4 ACVR2A ADA ADAD1 ADAD2 ADAM11 ADAMTS10 ADAMTS17 ADCK2 ADCY10 ADCY6 ADCY7 ADD1 ADGRG1 ADGRG7 ADGRL1 ADH1C ADORA2A ADRA2A ADRB2 AEN AFF3 AGAP6 AGBL2 AGFG1 AGL AGO3 AHCY AIG1 AKAP1 AKAP12 AKAP5 AKR7L ALAS2 ALB ALDH4A1 ALDH9A1 ALKBH2 AMFR AMIGO2 AMY1A ANKAR ANKDD1B ANKFN1 ANKHD1 ANKRD13B ANKRD17 ANKRD33B ANKRD36 ANKRD42 ANKRD55 ANKRD60 ANTKMT ANXA4 AOAH AP3B1 AP5B1 AP5S1 AP5Z1 APCDD1L APOBEC3A APOBEC3H APOC2 APOC4 APOL3 AQP12B AQR ARC ARFGEF3 ARHGAP9 ARHGEF15 ARL16 ARL4A ARL5B ARL6IP6 ARL8B ARL9 ARMC1 ARMC10 ARMC12 ARMC8 ARPP19 ARSL ASF1A ASIC2 ASIC3 ASL ASPNAT ASRGL1 ATAD3A ATCAY ATG5 ATP1B1 ATP5MG ATP5PD ATP5PF ATP6AP1 ATP6V0E1 ATP6V1G1 AVIL AVPI1 AVPR1A AVPR1B AVPR2 AWAT1 B3GALT2 B3GNT8 B9D1 BAG3 BARX1 BAZ2B BBOF1 BCAN BCAT2 BCL11B BCL2 BCL9L BECN2 BEGAIN BEND2 BEST1 BHLHA15 BICDL2 BIN2 BIRC3 BLOC1S2 BLOC1S6 BLVRB BMP1 BMP15 BMP2 BMP3 BMP5 BMPR2 BNIP5 BORCS6 BPIFB2 BPIFB4 BPY2 BRAF BRCA1 BRICD5 BRSK1 BST2 BTBD1 BTBD17 BTBD2 BTG1 BTG3 BTN2A2 BTN3A3 BTNL8 C10orf120 C11orf21 C1GALT1 C1QA C1QTNF6 C1orf159 C1orf52 C2 C20orf173 C2CD4D C2orf69 C2orf80 C4A C4orf36 C4orf50 C5orf46 C5orf47 C6orf163 C6orf62 C7orf25 C7orf33 C8orf58 C8orf74 C9orf152 CA1 CAB39 CABP7 CACNA1C CACNG6 CACTIN CADM2 CADPS2 CALCR CALHM4 CALM2 CALML5 CAMK1D CAMP CAPN3 CAPZA2 CARM1 CARNS1 CASD1 CASK CASP1 CASP6 CASP9 CASTOR2 CASZ1 CATSPER1 CATSPER3 CATSPERE CAV1 CAVIN4 CBLB CBLL2 CBR4 CBY2 CCDC102B CCDC107 CCDC144A CCDC170 CCDC175 CCDC198 CCDC25 CCDC43 CCDC57 CCDC68 CCDC71L CCDC78 CCDC88B CCDC9 CCDC97 CCL28 CCL8 CCN5 CCNI2 CCPG1 CCR5 CCR8 CCSAP CCT7 CCT8 CD28 CD300E CD320 CD38 CD3E CD79A CD81 CD83 CDC14C CDC34 CDC42 CDH16 CDH19 CDH23 CDKN1C CDON CDYL2 CEACAM4 CEBPD CELA1 CENPH CEP57L1 CEPT1 CER1 CERKL CERT1 CFAP184 CFAP263 CFAP300 CFAP58 CFAP68 CFAP69 CFD CFHR2 CFHR3 CGB7 CGREF1 CHAC2 CHAD CHCHD4 CHI3L2 CHID1 CHKA CHP2 CHRAC1 CHRNA2 CHRNA6 CHRNB1 CHST3 CIMAP1A CIMIP2A CIROZ CITED4 CKMT1A CKMT2 CKS1B CLCA2 CLCN1 CLDN11 CLDN20 CLEC3A CLEC4G CLEC9A CLHC1 CLIC3 CLNS1A CLPB CLPX CLSTN1 CMKLR2 CMSS1 CNFN CNGA1 CNGA2 CNIH2 CNMD CNNM3 CNOT11 CNP CNPPD1 CNST CNTLN CNTNAP3B COASY COG5 COL19A1 COL22A1 COL23A1 COL24A1 COL26A1 COL4A2 COL8A2 COLEC10 COMTD1 COPS7A COPS8 COPS9 COPZ2 COQ10B COQ8A COX17 COX4I2 COX6A2 COX8A COX8C CPA1 CPNE1 CPNE9 CPS1 CR1 CRADD CRAMP1 CRCT1 CREB3L2 CREBRF CRISP2 CRK CRNKL1 CRTC2 CRYGA CSAG3 CSF1 CSHL1 CSNK2A1 CST1 CST3 CST4 CT47A10 CT47A6 CTAGE6 CTCFL CTIF CTRC CTSA CTSB CTSO CTU2 CUBN CUX1 CYB5R1 CYC1 CYFIP2 CYLC1 CYP2D7 CYP2R1 CYP4A11 CYP4A22 CYP4Z1 CYP51A1 CYP7A1 CYTL1 DAP DAPP1 DAW1 DAXX DAZAP2 DBNL DBT DCAF4 DCAF5 DCP2 DCPH1 DCTD DCTN1 DDIT3 DDO DDX1 DDX20 DDX23 DECR1 DEF6 DEFB105B DEFB106A DEFB113 DEFB118 DEK DENND1A DET1 DEXI DGKZ DHFR DHODH DHRS12 DHRS4L2 DHX36 DHX38 DIAPH2 DIPK1A DIRAS3 DKKL1 DLEC1 DLG1 DLX1 DMAC1 DMAC2L DNA2 DNAH10 DNAI2 DNAJB11 DNAJC1 DNAJC16 DNAJC22 DNAJC28 DNAJC5G DNASE1L3 DNMT1 DOCK3 DOCK8 DOK6 DOLK DPEP2 DPF2 DPH2 DPH3 DPM1 DPP9 DPRX DPY30 DPYD DR1 DRC1 DRC2 DRC3 DRD4 DRD5 DRGX DSC3 DSTN DUOXA2 DUS2 DUSP14 DUSP3 DYM DYRK3 DYTN DZIP3 EBAG9 EBI3 EBLN2 ECD ECE1 ECE2 ECPAS ECT2L EDA EDF1 EDRF1 EED EEF1D EEF1E1 EFCAB5 EFHC2 EFNA3 EFTUD2 EHD1 EHMT2 EIF1AX EIF2AK2 EIF2B5 EIF2D EIF2S2 EIF3B EIF3CL EIF3K EIF4A3 EIF5 EIF6 ELMOD3 ELOA2 ELOVL3 ELOVL4 EMC1 EML3 ENKD1 ENOX2 ENPP3 EPG5 EPHA5 EPHB1 EPHB4 EPHX4 EPS15 ERAS ERCC3 ERG28 ERICH3 ERN2 ERP27 ESAM ESPNL ESYT1 ESYT2 ETNPPL ETS2 ETV2 EXOC1 EXOC3L1 EXOC3L4 EXOC4 EXOC5 EXTL1 EYS F11 FAABTP FAM107B FAM110C FAM110D FAM111A FAM117B FAM120AOS FAM133B FAM156A FAM163B FAM170A FAM174C FAM180A FAM185A FAM217B FAM24A FAM3A FAM43A FAM47C FAM78A FAM81A FAM90A7 FAM9A FANCD2 FANCD2OS FAR1 FARS2 FARSB FASTKD5 FAT1 FAT3 FBLIM1 FBLN2 FBN3 FBXL2 FBXO22 FBXO45 FBXO48 FBXO7 FBXW12 FBXW9 FCF1 FCGR1A FCGR2A FECH FEM1C FEZF1 FGD3 FGD4 FGF14 FGF18 FGF22 FH FHIP1B FIBCD1 FILIP1L FIP1L1 FKBP3 FKBPL FLNB FLT3LG FMN1 FNBP1 FNBP1L FNDC11 FNTA FOXD3 FOXF2 FOXN2 FOXP1 FOXQ1 FOXR1 FRAS1 FRMPD2 FRS3 FRY FSAF1 FSHB FUBP1 FUBP3 FURIN FUT2 FUT4 FUZ FXR1 FXR2 FXYD5 FYRD1 FZD10 FZD4 GAB1 GABRB2 GABRG3 GABRR3 GAGE12D GAGE12E GAL3ST2 GALR3 GAPVD1 GART GASK1A GATB GATM GCDH GCG GCHFR GCNA GDF15 GDF3 GDF5 GDF6 GDPGP1 GEM GET4 GGCX GGT1 GHSR GIPC3 GIT2 GJA8 GJD4 GKN1 GLI3 GLI4 GLO1 GLOD4 GLP2R GLRA1 GLRX3 GNA11 GNA14 GNG5B GNGT2 GNL3L GNPDA1 GNPTG GNRH1 GNRHR GOLGA1 GOLGA2 GOLGA4 GOLGA6L6 GOLGA8B GPAM GPATCH2L GPATCH8 GPBP1 GPBP1L1 GPN3 GPR119 GPR132 GPR139 GPR15 GPR153 GPR15LG GPR183 GPR35 GPRIN2 GPX3 GRIA4 GRID2 GRINA GRM8 GRPEL2 GRTP1 GSG1L GSS GSTA2 GSTK1 GSTO1 GSX2 GTF2A1 GTF2H1 GTF3C4 GTSF1 GTSF1L GUCA1C GUCD1 GUCY1A1 GULP1 GXYLT1 GYS2 GZMH H2AC14 H2AC21 H2AC25 H2AC4 H2AP H2AX H2BC1 H2BW1 H2BW2 H3C6 H4C3 HADH HAGHL HASPIN HBA2 HBM HELZ HEPACAM2 HERC1 HERC5 HIC2 HIVEP1 HIVEP2 HNRNPDL HOOK3 HORMAD2 HOXA4 HOXC5 HPS5 HRC HRH4 HS1BP3 HS3ST1 HS3ST4 HSD17B1 HSD17B13 HSD3B1 HSFY2 HSPA1A HSPB3 HSPD1 HSPG2 HTN1 HTR2C HTR3A HTR3B HTR6 HVCN1 HYKK ICA1L IFNA4 IFNG IFNGR1 IFNK IFNL2 IFRD1 IFT122 IFTAP IGFLR1 IGFN1 IGSF10 IGSF8 IK IKBIP IKZF2 IL10RB IL16 IL17B IL17C IL1R2 IL1RAPL1 IL2 IL23A IL32 IL33R IL34 IL36RN IL5RA ILKAP IMPA2 IMPG1 INAVA INF2 INO80 INSM2 INSR INSYN2A INSYN2B INTS11 INTS13 IQCJ IQCK IQGAP1 IQGAP3 IRAK3 IRF2BP1 IRF3 ISCU ISG20 ISOC1 ISY1 ITFG1 ITGA2 ITGA7 ITGAD ITGB1BP2 ITGB6 ITIH4 ITLN2 ITM2C JAGN1 JAK3 JCHAIN JDP2 JMJD7 JPH4 JSRP1 KALRN KANK1 KAT6B KATNAL1 KAZALD1 KBTBD6 KBTBD8 KCNE5 KCNG3 KCNH5 KCNH7 KCNJ10 KCNJ16 KCNK10 KCNMB4 KCNN1 KCNT1 KCTD2 KDM4A KDM4B KDM4E KEL KERA KHK KIAA0825 KIAA1549 KIAA1671 KIAA2013 KIF16B KIF20B KIF2A KIF3A KIF5B KIN KIR3DL3 KIRREL2 KLB KLF1 KLHDC10 KLHL12 KLHL22 KLHL27 KLHL40 KLHL7 KLHL8 KLK14 KLK2 KLRC1 KLRC2 KLRC3 KLRD1 KLRK1 KMT2A KMT2D KNTC1 KPNA6 KPTN KRT17 KRT31 KRT33A KRT34 KRT71 KRT73 KTI12 L1CAM LAGE3 LAIR2 LAMC2 LAMTOR5 LARGE2 LAS1L LBH LCE1A LCE2C LCE3E LCE5A LDAH LDB1 LDB3 LDHAL6B LDLR LDLRAP1 LECT2 LELP1 LEMD3 LGALS14 LGALS9 LGALS9C LGI2 LGI3 LGR6 LHB LIFR LIG3 LILRA5 LIM2 LIMS1 LIPF LITAF LMF1 LMO2 LMO4 LMTK3 LNPK LPCAT4 LRATD1 LRATD2 LRCH1 LRFN3 LRIT3 LRP10 LRP5 LRR1 LRRC23 LRRC3B LRRC3C LRRC55 LRRC58 LRRC63 LRRK1 LRRN4 LRRTM2 LRRTM4 LSG1 LSMEM2 LSS LTA4H LTB4R LTO1 LTV1 LURAP1L LY6H LYL1 LYPLA2 LYRM2 LYST LYVE1 LZTS1 M6PR MADCAM1 MADD MAGEB17 MAGEC1 MAGEE2 MAGI3 MALSU1 MAMDC4 MAML1 MAMSTR MAN1B1 MANSC1 MAP3K11 MAP3K21 MAP3K5 MAP3K9 MAPRE2 MARK3 MASP1 MASP2 MAST3 MAT2B MATK MATN2 MAVS MBD6 MBLAC1 MBOAT2 MC2R MC3R MC4R MCC MCHR1 MCM2 MCRIP2 MCTS1 MDFI MDH2 MDK MED18 MED19 MED24 MED8 MEF2A MEGF11 MEGF8 MEIKIN MEPE MEST METTL17 METTL2A METTL4 MFAP1 MFAP3 MFAP5 MFN2 MGAT4A MGME1 MIA2 MICU2 MID1IP1 MIEF2 MINDY1 MINPP1 MIX23 MMP16 MMS19 MNDA MOB3B MOB4 MOG MOGAT3 MOGS MOK MORN3 MOSMO MPLKIP MPPED2 MRFAP1 MRPL10 MRPL23 MRPL4 MRPL55 MRPS15 MRPS21 MRPS28 MRPS33 MSRB1 MSRB2 MTCH1 MTERF2 MTHFSD MTMR4 MTMR9 MTRF1L MTX3 MUC16 MUC19 MUC22 MUL1 MUS81 MUSTN1 MVB12B MYCL MYEOV MYH10 MYH6 MYL12A MYL7 MYO1A MYO1F MYOCD MYOF MYZAP NAA10 NAA15 NAA60 NAB2 NACC2 NAIF1 NANOGNB NAPSA NAV3 NBPF15 NCAPH2 NCBP2 NCBP3 NCEH1 NCF4 NCKIPSD NCR3 NCR3LG1 NDST1 NDUFA1 NDUFA5 NDUFB1 NDUFB11 NDUFB2 NDUFB3 NDUFB6 NDUFB9 NECAB3 NECTIN3 NF1 NFAM1 NFKB2 NFKBID NFS1 NGB NGRN NHLRC1 NIBAN1 NKAIN4 NKD2 NKRF NLGN2 NLN NLRP10 NLRP7 NLRP8 NLRX1 NMD3 NME4 NME9 NNMT NOL3 NOL4 NOTCH2 NPAS3 NPEPL1 NPIPA5 NPIPB3 NPW NPY1R NR2E1 NR5A2 NRAP NRBF2 NRDC NRIP1 NRL NRXN1 NRXN2 NSD2 NSMAF NSUN3 NSUN5 NT5C NT5DC1 NT5DC4 NTF4 NTM NUAK2 NUDCD2 NUP210L NUP42 NUTF2 NUTM1 NVL NXNL1 OASL OCLN ODAD3 ODAM ODF4 OIT3 OLFM3 OLIG3 OLR1 OMG ONECUT3 OPN1MW OPTC OR10A2 OR10G3 OR10G4 OR10H2 OR10Z1 OR11H12 OR12D1 OR13C3 OR13C9 OR14A2 OR14C36 OR1A2 OR1K1 OR1L1 OR1L8 OR2B11 OR2H1 OR2J2 OR2T34 OR4B1 OR4C12 OR4C3 OR4C46 OR4D10 OR4F3 OR4K3 OR4Q2 OR4S1 OR4X2 OR52B4 OR52E5 OR56A4 OR5AR1 OR5BS1 OR5F1 OR5H1 OR5P2 OR5T2 OR6C70 OR6C75 OR6C76 OR6J1 OR6M1 OR6N2 OR7A5 OR8G1 ORC3 OSBP OSBPL6 OSBPL8 OSGEPL1 OSTC OTOG OTOR OTUD3 OTUD7A OTUD7B OVCH1 OXCT1 P2RY2 PACRG PACS2 PACSIN1 PADI3 PADI6 PAFAH2 PAK4 PALLD PAPOLG PAPSS1 PARD3B PARP1 PARP14 PARP16 PARPBP PARS2 PATE1 PBDC1 PCBD2 PCBP2 PCBP4 PCDH20 PCDHA12 PCDHA13 PCDHA5 PCDHAC1 PCDHGA4 PCDHGB1 PCDHGC5 PCMT1 PCNX1 PCNX4 PCSK9 PCTP PCYT1A PDCD1 PDE11A PDE1A PDE4D PDK2 PDLIM3 PDLIM4 PDPN PDSS2 PDZD9 PEBP1 PEG10 PELI1 PEX19 PEX7 PGA5 PGAM4 PGAP4 PGBD2 PGM3 PHF1 PHF10 PHF7 PHF8 PHLDA3 PHOSPHO2 PHYHIPL PI15 PIAS2 PIEZO1 PIGS PIGV PIGW PILRA PIN1 PITHD1 PITPNA PIWIL2 PIWIL3 PKD1L2 PKHD1L1 PKM PKNOX2 PLA2G2A PLA2G4F PLA2R1 PLAAT1 PLAC1 PLCB3 PLCE1 PLD3 PLEKHF2 PLEKHG1 PLEKHG4 PLET1 PLK3 PLPPR3 PLRG1 PLXDC1 PLXDC2 PLXNA2 PLXNB2 PLXNB3 PMS2 PMVK PNLDC1 PNLIPRP1 PNMA8A PNPLA3 PNPLA4 PNPLA8 PODXL PODXL2 POLB POLDIP2 POLK POLR1F POLR1H POLR2A POLR2B POLR2G POLR2I POLR2J POMGNT1 POPDC2 POR POSTN POTEA POTEH POTEM POU3F3 POU3F4 PPARGC1B PPCS PPFIBP2 PPIL2 PPM1L PPP1R16A PPP1R2 PPP1R3A PPP1R7 PPP2R2A PPP2R2D PPP2R3A PPP2R5E PPP3CA PPP4R3B PPT2 PRAMEF14 PRAMEF19 PRAMEF6 PRAP1 PRDM15 PRDM8 PREB PRELID1 PREPL PRF1 PRG4 PRIMA1 PRKAA1 PRKCZ PRKG1 PRKN PRKRA PRKRIP1 PRM1 PRMT9 PROC PROX2 PRPF38A PRPS1L1 PRR3 PRR35 PRSS1 PRSS54 PRY2 PSG1 PSKH2 PSMA2 PSMA3 PSMA5 PSMA8 PSMB10 PSMB6 PSMG2 PSORS1C1 PSTPIP2 PTAFR PTCHD3 PTDSS1 PTF1A PTGER1 PTGES3 PTP4A3 PTPN13 PTPN7 PTPRCAP PTPRK PTPRO PTPRQ PTX3 PYROXD1 PYY QNG1 RAB11FIP3 RAB17 RAB1A RAB27B RAB34 RAB37 RAB3GAP1 RAB40A RAB40B RAB4B RAB5A RABEPK RABGAP1L RABGEF1 RAD50 RAD52 RALBP1 RALYL RANBP10 RANGAP1 RAPSN RARS1 RARS2 RASAL2 RASL10A RASSF3 RAX RBBP7 RBBP8NL RBIS RBKS RBM23 RBM3 RBM48 RBM7 RBP3 RCOR1 RDH16 REC8 REEP2 REEP6 REN REXO1 RFC1 RFC2 RFC3 RFESD RFPL1 RFPL3 RGP1 RGS12 RHD RHOG RIMOC1 RIMS1 RIN2 RIOX1 RIPOR2 RIPPLY1 RLBP1 RNASEH2B RNASEH2C RNF11 RNF122 RNF133 RNF138 RNF14 RNF182 RNF212 RNF214 RNF215 RNF32 RNF44 RNF7 RNH1 ROCK2 ROGDI ROR1 RORA ROS1 RPF1 RPGRIP1L RPL39 RPN1 RPRD2 RPS15A RPS16 RPS27L RPS4Y1 RPS4Y2 RPS5 RRAD RRS1 RSAD1 RSPH1 RSPH10B RSPH14 RTN1 RUNDC1 RUNX1 RWDD4 S100A13 S100A7 S100G SACK1B SALL2 SAMD14 SAMD15 SAMM50 SAP18 SART3 SBF1 SCAF1 SCAMP2 SCAMP3 SCARB2 SCD5 SCFD1 SCG2 SCGB2A2 SCIMP SCNM1 SCNN1B SCRIB SDHAF2 SDHC SDK2 SDR42E1 SEC14L3 SEC14L6 SEC16A SEC22A SEC22C SEC24B SEC61A2 SEC61G SECISBP2 SECISBP2L SELENBP1 SELENOS SENP5 SEPHS2 SERF1A SERF2 SERHL2 SERINC5 SERPINB7 SERPINI1 SERPINI2 SESN1 SESN2 SETD9 SETDB2 SEZ6 SEZ6L SFMBT1 SFT2D3 SGK2 SGK3 SGSH SGTB SH2D2A SH2D4A SH2D4B SH2D6 SH3BP5 SH3BP5L SH3GL3 SH3KBP1 SH3RF3 SH3YL1 SHB SHC3 SHE SHFL SHH SHISAL2A SI SIAE SIGIRR SIGLEC16 SIN3B SIPA1L2 SIRPA SKIC8 SKIDA1 SKP1 SLC12A6 SLC12A8 SLC14A1 SLC16A5 SLC17A1 SLC1A2 SLC1A7 SLC22A7 SLC22A8 SLC25A12 SLC25A19 SLC25A30 SLC25A37 SLC25A38 SLC25A41 SLC29A4 SLC2A12 SLC2A13 SLC2A7 SLC30A5 SLC31A1 SLC33A2 SLC34A2 SLC35G4 SLC36A2 SLC38A6 SLC39A10 SLC39A3 SLC44A3 SLC4A9 SLC52A3 SLC60A1 SLC67A2 SLC71A2 SLC7A4 SLC9A1 SLC9A4 SLC9A6 SLC9A9 SLCO2A1 SLFN12 SLFN14 SMARCD2 SMCP SMIM13 SMIM24 SMIM9 SMKR1 SMN1 SMYD3 SNAPC2 SNRNP200 SNRPA1 SNX13 SNX14 SNX27 SOFU1 SOHLH1 SON SOS1 SOS2 SOWAHA SOX15 SP100 SP140L SP2 SPACA4 SPACA5B SPANXA2 SPANXB1 SPATA18 SPATA31A5 SPATS1 SPDYC SPDYE6 SPDYE8 SPINK2 SPIRE2 SPMIP9 SPRING1 SPRR2B SPRR2G SPTA1 SQSTM1 SRBD1 SRCIN1 SREBF1 SREBF2 SREK1 SRMS SRP68 SRPRA SRRT SRSF4 SS18 SSBP3 SSR2 SSX2 ST6GAL1 ST6GALNAC3 ST6GALNAC5 ST6GALNAC6 ST7L STAM STARD4 STARD6 STEAP1 STEAP4 STK11 STK25 STK26 STK33 STMN1 STN1 STPG3 STX5 STX6 STXBP2 STXBP3 SUCNR1 SULT1A3 SULT1B1 SULT2A1 SV2B SYCN SYMPK SYN2 SYP SYT3 SYT5 SYTL1 SYTL4 TAAR5 TAB1 TADA2B TAF11 TAF9B TAFA5 TAOK1 TAOK3 TAS1R1 TAS2R20 TAS2R30 TAS2R38 TAS2R7 TBATA TBC1D13 TBC1D3D TBCD TBKBP1 TBL1X TBL1XR1 TBR1 TBX2 TBX22 TBX4 TCF15 TCF24 TCF3 TCHHL1 TCHP TCL1A TCP11X2 TDRD15 TDRD9 TECPR2 TECTA TEF TEKT5 TEN1 TENT4B TENT5D TEX101 TEX11 TFAP2E TFB2M TFRC TGFA TGFB3 TGIF1 TGIF2LX TGIF2LY TGM2 THAP1 THNSL2 THTPA TIGD4 TIGIT TIMM13 TIMM29 TIMP4 TIRAP TJAP1 TLK1 TM9SF4 TMA7 TMC7 TMED5 TMEM115 TMEM117 TMEM140 TMEM154 TMEM156 TMEM176A TMEM176B TMEM185B TMEM190 TMEM191B TMEM214 TMEM215 TMEM217 TMEM232 TMEM235 TMEM236 TMEM38B TMEM39B TMEM41A TMEM50A TMEM60 TMPPE TMUB2 TMX3 TNFRSF11A TNFSF15 TNFSF18 TNIP2 TNNT3 TNR TNRC18 TNRC6A TOE1 TOGARAM2 TOMM40 TOPAZ1 TOR3A TP53RK TPCN2 TPD52L2 TPM3 TPP2 TPPP3 TPRG1 TRABD TRADD TRAPPC2 TRAPPC6B TRIB2 TRIB3 TRIM10 TRIM13 TRIM14 TRIM15 TRIM27 TRIM34 TRIM49C TRIM50 TRIM59 TRIM62 TRIM64B TRIM7 TRIML1 TRMT44 TRMU TRPM7 TRPT1 TRUB2 TSEN34 TSPAN14 TSPAN16 TSPAN8 TSPY2 TSPY4 TSPY8 TSPYL4 TSR1 TSR3 TSSK2 TSTD1 TSTD2 TTC23 TTC27 TTC28 TTC31 TTC5 TTC7A TTF2 TTLL4 TUBB1 TUFM TULP3 TUT7 TXN TXNDC11 TXNDC16 TXNRD3 TYROBP U2AF1 U2SURP UBA5 UBE2A UBE2O UBE2V2 UBE4A UBTD1 UCHL1 UCP2 UFSP2 UGT2B7 UGT8 UHMK1 ULK3 ULK4 UPF3A URI1 USB1 USE1 USP17L10 USP19 USP26 USP47 USP6NL USP7 UTP6 UVSSA VAMP5 VASN VCAM1 VCPKMT VGF VGLL2 VGLL3 VGLL4 VHLL VIRMA VPS11 VPS29 VPS35 VPS37A VPS37D VPS4B VPS54 VRTN VSIG10L VSNL1 VTA1 VTN VWA3A WASHC1 WBP1L WDFY2 WDR24 WDR36 WDR47 WDR5 WDR73 WDR76 WDR81 WDR83OS WDR87 WDR88 WFDC10B WFDC8 WHRN WLS WNK2 WRN WSB2 WSCD1 WTAP XXYLT1 XYLT2 YARS1 YDJC YIPF4 YJEFN3 YME1L1 ZBED2 ZBED3 ZBTB16 ZBTB2 ZBTB21 ZBTB25 ZBTB33 ZBTB37 ZC3HAV1L ZCCHC10 ZCCHC7 ZDHHC5 ZDHHC8 ZDHHC9 ZFP1 ZFP3 ZFP30 ZFP37 ZFP57 ZFP91 ZFYVE27 ZGLP1 ZKSCAN7 ZMAT5 ZMYM2 ZNF101 ZNF12 ZNF124 ZNF143 ZNF157 ZNF175 ZNF184 ZNF189 ZNF200 ZNF202 ZNF222 ZNF232 ZNF317 ZNF331 ZNF343 ZNF350 ZNF410 ZNF43 ZNF438 ZNF467 ZNF470 ZNF512B ZNF517 ZNF534 ZNF544 ZNF558 ZNF573 ZNF574 ZNF575 ZNF620 ZNF627 ZNF628 ZNF644 ZNF646 ZNF648 ZNF649 ZNF655 ZNF66 ZNF660 ZNF670 ZNF688 ZNF695 ZNF699 ZNF717 ZNF730 ZNF771 ZNF773 ZNF780A ZNF780B ZNF785 ZNF793 ZNF808 ZNF880 ZNF90 ZSCAN1 ZSCAN29 ZSCAN5C

Column: aging-13-202417-s002.xls-Supplementary_Table_1-Unnamed_4
Caption: the four aforementioned datasets. As demonstrated in Figure 3A, 45 common DEGs were detected (**Supplementary Table 1**)
Genes (114): ANXA1 ANXA2 ANXA3 APOBEC3B ARF3 ASPM ATP1A1 AURKA BAX BCHE BIRC5 BLM BUB1B C1orf21 CA11 CBX7 CCNB1 CDC20 CDC7 CDCA8 CDCP1 CDK1 CDKN3 CENPF CIRBP CKS2 CLDN7 CTSF CTSZ CYP1B1 DHCR24 DLGAP5 E2F8 ECT2 ENPEP ENPP2 ESPL1 FAM184A FGF2 FOXM1 GAPDH GFUS GHR GMDS GOT1 GPI HJURP HOXD11 ISG15 JPT1 KIF11 KIF14 KIF15 KIF20A KIF23 KIF2C KIF4A KPNA2 KRT8 LDHA LMNB1 LMNB2 MAD2L1 MAGEL2 ME3 MELK MGST2 MIF MKI67 MMP12 MPDU1 NAALAD2 NCAPG NDC80 NEK2 NME1 NUDT11 NUSAP1 OBSL1 PBK PCCB PCLAF PGK1 PHLDA2 PRC1 PTTG1 RAD51AP1 S100A11 SAR1A SMC4 SPAG5 SRSF11 ST3GAL5 ST8SIA1 SVIL TACC3 TAGLN2 TGFBR3 TK1 TNS2 TOP2A TPX2 TRIP13 TTK TUBB4B TYMS UBE2C UBE2S VDAC1 ZNF135 ZNF506 ZNF667 ZSCAN18 ZWINT

Column: aging-13-202417-s002.xls-Supplementary_Table_1-Unnamed_5
Caption: the four aforementioned datasets. As demonstrated in Figure 3A, 45 common DEGs were detected (**Supplementary Table 1**)
Genes (93): ABCG2 ALDH1A1 AOPEP C14orf132 CCN1 CDH3 CEP15 CEP68 CLEC2B CNN1 COL15A1 COL16A1 COL5A1 COX7A1 CTSK CXCL14 DCN DDIT4 DUSP2 ECM1 EFEMP1 EGR1 EMILIN1 EPM2AIP1 FAP FBN1 FBXO17 FGF13 FOS FOXL2 GLIPR1 GLUL HOXA11 HP HTR2B ID3 IGFBP6 IL11RA INPP5F IRS2 JAM2 LCN2 LDB2 LTF MFAP4 MISP MME MMP26 MYO15B NDNF NLGN4X OGN OLFML1 OLFML3 P2RY14 PAGE4 PAMR1 PCSK5 PDGFD PDGFRL PDZRN3 PMP22 PTCH1 PTH1R PTPRF RAMP1 RGL1 S100A2 S100A8 S100A9 SCUBE2 SERPINA1 SERPINF1 SETBP1 SFN SFRP4 SLC24A3 SLC2A10 SLC7A5 SPARCL1 SPP1 TFF3 TGFB1I1 TGFBI THY1 TMEM158 TMPRSS4 TNFSF10 TPST1 VAV3 WNT4 WT1 ZFPM2

Column: aging-13-202417-s002.xls-Supplementary_Table_1-Unnamed_6
Caption: the four aforementioned datasets. As demonstrated in Figure 3A, 45 common DEGs were detected (**Supplementary Table 1**)
Genes (190): ABRAXAS1 ACCS ACLY ACOX2 ACSL5 ADAMTSL3 ADM ADRA2C ANKRD49 ANO1 ASF1B ASPRV1 ASXL3 B3GAT1 BBS10 BICDL1 C9orf72 CA3 CACNA1D CAVIN2 CBFA2T3 CBL CCDC24 CDC20B CDC25A CDC42EP5 CEACAM6 CELF5 CENPN CFAP298 CFL1 CHKB CHRDL1 CKAP2L CLDN8 CLIP1 CLN5 COMMD6 CPQ CTSS CXCR2 CYP46A1 DCAF12L1 DCBLD2 DCT DMAP1 DOCK4 DPP4 DRAXIN EFEMP2 ELK4 ENPP1 ESM1 ETS1 ETV5 EXOC7 FAM124A FAM124B FAT4 FBXL19 FBXL7 FBXO21 FCHSD1 FCRL5 FCRLB FGD6 FIGN FKBP1B FLRT1 GAD1 GAL3ST1 GAMT GBP5 GINS1 GK GK5 GRAMD1C HAPLN4 HES6 HEY1 HEY2 HHIP HNMT HOXC8 HUNK ICOS IGF2BP3 IGFBPL1 IKZF5 INHBA IPCEF1 ITGA1 ITGB2 ITGB4 ITGBL1 JAZF1 KIF12 KIF18B KLF10 KLHL31 KRT80 LCAT LIN28B LRRIQ1 LSM5 MAPK1 MCCC2 MEOX2 MFSD6 MICAL2 MILR1 MROH2A MTFR1 NAP1L2 NBL1 NDP NECTIN4 NPAP1 NT5E NTN5 OAS3 PAFAH1B2 PAX9 PHF21B PHYKPL PKMYT1 PLAUR POF1B PRDX1 PRKD1 PRPF40B PRRG3 PRTFDC1 PTPN22 PWWP3B RASD1 RERGL RHOV RORB RPS11 SACK1D SCGB1D1 SCO2 SENP6 SERP2 SGIP1 SGO2 SIAH3 SLC13A5 SLC1A1 SLC25A2 SLC5A2 SLC6A1 SLC7A3 SOX2 SOX7 SPC24 SPC25 SPINK7 STEAP2 STRIP2 TCF19 TDRD1 TES THAP2 THBS4 THNSL1 TIGAR TLE2 TLE6 TMC5 TMEM170B TNFRSF17 TSC22D1 TSHZ3 TTC33 VDAC3 WARS1 WBP2NL WDR86 WFDC5 XPO5 ZMAT1 ZNF114 ZNF45 ZNF548 ZNF550 ZNF658 ZNF76 ZNF891

Column: aging-13-202417-s002.xls-Supplementary_Table_1-Unnamed_7
Caption: the four aforementioned datasets. As demonstrated in Figure 3A, 45 common DEGs were detected (**Supplementary Table 1**)
Genes (21): AKT3 CACNB3 CLIP3 DIP2C ENO1 EPCAM EPS8L2 GSR JAM3 LOXL1 LSR MITF OLFML2A RBM47 RNF144A SPINT2 SYNE1 TBX3 UBE2I VSTM4 ZMIZ1

Column: aging-13-202417-s002.xls-Supplementary_Table_1-Unnamed_8
Caption: the four aforementioned datasets. As demonstrated in Figure 3A, 45 common DEGs were detected (**Supplementary Table 1**)
Genes (20): AKAP9 ARID5B BACH2 BID CRIP1 DCX EHBP1 ESRP1 GATAD1 IGFBP3 ITPR3 LLGL2 LRRC59 MPHOSPH8 PSD PSMB8 PSMD14 SYT17 TMEM35A ZNF160
